Source: Rummagene, which extracts columns of genes from supplementary tables. Genes are given as human symbols even where the study used another organism, and not in the table's order.

Genes (5): C2 C3 C4A C5 POLR3G
Column: ANIE-64-e202502582-s001.pdf-9-Atom_1; ANIE-64-e202502582-s001.pdf-10-Atom_2

Paper: PMC12051827
